Gene lists read by software from the paper's tables and supplementary files (Rummagene). Names were converted to human gene symbols, whatever the organism studied; row order is not kept.

Genes (7): C2, C6, CP, C4A, C7, C3, C5
Column: media-1.xlsx-Summary_AMRFinder_report-Unnamed_5
Caption: summary file with all detected resistant determinants for all collections is reported in the **supplemental file**

Paper: PMC10312683
